Source: Rummagene, which extracts columns of genes from supplementary tables. Genes are given as human symbols even where the study used another organism, and not in the table's order.

Genes (1699): AAMP ABAT ABCA3 ABCG1 ABHD12 ABHD14B ABHD15 ABHD16A ABL1 ACACA ACD ACLY ACP2 ACTB ACTG1 ACTN4 ACTR1B ACTR2 ADA2 ADAM10 ADAR ADCY1 ADCYAP1 ADIPOR1 AFF4 AGFG1 AGO2 AGPAT1 AGPAT3 AGPAT5 AGRN AGT AGTRAP AHCY AHDC1 AHR AIG1 AK1 AKAP8L AKAP9 AKIRIN1 AKR7A2 AKT1S1 AKT3 ALDH1A1 ALDH2 ALKBH7 AMACR AMBRA1 AMDHD2 AMOTL1 ANAPC11 ANAPC15 ANAPC16 ANAPC5 ANKFY1 ANKH ANKHD1 ANKRD11 ANKRD13D ANKRD17 ANXA5 ANXA6 AP1S1 AP2A1 AP2A2 AP3B1 APBB1 APEH APLP1 APMAP APOL2 APOL6 APPL1 APRT ARB2A ARF5 ARF6 ARFGAP2 ARFGEF3 ARGLU1 ARHGAP1 ARHGAP35 ARHGAP5 ARHGEF10L ARHGEF9 ARID4B ARL3 ARL5B ARL6IP4 ARL6IP5 ARLN ARMC8 ARMCX1 ARPC1B ARPC3 ARPP19 ARRB1 ARRDC3 ARX ASAP1 ASB1 ASCC3 ASH1L ASPHD1 ASPNAT ASS1 ATAD1 ATG4B ATIC ATOSA ATP11B ATP13A3 ATP1B1 ATP1B2 ATP2A3 ATP5F1A ATP5F1B ATP5F1D ATP5F1E ATP5MC1 ATP5MC2 ATP5MC3 ATP5ME ATP5MF ATP5MG ATP5PB ATP5PD ATP6AP1 ATP6V0B ATP6V0C ATP6V0D1 ATP6V1B2 ATP6V1F ATP6V1H ATP9A ATRAID ATRN ATRNL1 ATRX ATXN7L3B AURKAIP1 AUTS2 AZI2 B2M B3GAT1 BAG1 BAG6 BAK1 BANF1 BAZ1B BBLN BCAP31 BCAS2 BCAS4 BCAT2 BCL2L1 BCL7B BCOR BDP1 BECN1 BEX2 BEX3 BHLHE41 BICDL1 BIN1 BLMH BLOC1S1 BLOC1S2 BMF BMI1 BNIP3L BPNT2 BPTF BRD1 BRD10 BRD2 BRD3OS BRD4 BRINP3 BRPF3 BRSK1 BRWD3 BSCL2 BSG BST2 BTBD7 BTN3A2 BUB3 BZW2 C11orf58 C12orf57 C1GALT1 C1QL1 C1orf122 C21orf58 C2CD2L C2CD5 C4orf33 C6orf136 C6orf62 CACFD1 CACNA2D2 CACUL1 CADM1 CALB2 CALD1 CALM3 CALR CALU CALY CAMK1D CAMK2B CAMK2N1 CAMTA1 CAND1 CAPN1 CAPN2 CAPRIN1 CAPZB CARHSP1 CASP3 CAST CASTOR2 CBFA2T2 CBLN1 CBX4 CBX5 CBX6 CCDC124 CCDC149 CCDC50 CCDC59 CCDC8 CCDC85B CCDC9 CCKBR CCNB1IP1 CCND2 CCNDBP1 CCNG1 CCNI CCNL1 CCNY CCS CCSER1 CCSER2 CCT3 CCT5 CD151 CD164 CD24 CD276 CD2AP CD46 CD47 CD59 CD63 CD68 CD74 CD81 CD99 CDC42BPB CDC50A CDH1 CDIPT CDK16 CDK18 CDK5RAP2 CDKN1A CDKN1C CDS2 CEACAM1 CEBPG CEBPZOS CELF1 CEP164 CEP350 CERK CERS4 CERT1 CETN2 CFL1 CFLAR CGGBP1 CGN CHCHD5 CHD2 CHD8 CHD9 CHGA CHGB CHID1 CHLSN CHM CHMP2A CHMP3 CHMP4B CHMP5 CHP1 CHPF CHPF2 CHST9 CIAO2B CIB1 CIRBP CKAP4 CKB CLCN5 CLCN7 CLDND1 CLIC1 CLIP3 CLN3 CLN8 CLSTN3 CLTA CLU CMPK2 CMTM4 CMTR1 CNDP2 CNGA3 CNIH2 CNNM3 CNP CNPY3 CNTRL COA3 COG3 COG7 COL4A5 COL4A6 COL5A2 COMMD6 COPB1 COPS6 CORO1B CORO7 COX14 COX16 COX17 COX4I1 COX6B1 COX6C COX7A2 COX7A2L COX7C COX8A COXFA4 COXFA4L3 CPE CPEB2 CPNE1 CPSF7 CRAMP1 CREBL2 CREBZF CRIP2 CRK CRKL CRY2 CRYBA2 CRYL1 CSDE1 CSNK1E CSNK2A2 CST3 CSTB CSTF2T CSTPP1 CTDSPL CTNNBIP1 CTNND1 CTNND2 CTSA CTSB CTSD CTSL CUL7 CUTA CUX1 CXCL12 CXCL16 CXXC4 CXorf38 CYB5B CYB5D2 CYBA CYFIP1 CYFIP2 CYP4V2 CYP51A1 CYSTM1 CYTH1 DAB2IP DACH2 DAP DAP3 DBI DBNDD2 DCAF15 DCAF16 DCDC1 DCTD DCTN2 DCTN3 DCTN4 DCX DCXR DDB1 DDR1 DDT DDX1 DDX24 DDX5 DDX60 DDX60L DEAF1 DENND11 DHCR24 DHRS2 DHX36 DIDO1 DLG4 DLL4 DMAC1 DMAP1 DNAJA1 DNAJA3 DNAJB11 DNAJC10 DNAJC12 DNAJC5 DNAJC7 DNM2 DNPEP DNPH1 DNTTIP2 DPH5 DPM1 DPP7 DPYSL2 DR1 DST DSTN DTNA DTX3L DUS1L DUSP1 DUSP10 DYNC1H1 DYNC1I1 DYNLRB1 DYRK2 DZIP3 ECE1 EDC3 EDEM2 EDEM3 EDIL3 EEF1A2 EEF1AKMT2 EEF1B2 EEF1G EEF2 EEIG1 EFNB3 EFR3A EGR1 EI24 EIF1 EIF1B EIF2AK2 EIF2S3 EIF3A EIF3F EIF3H EIF3J EIF3K EIF3L EIF4A2 EIF4B EIF4EBP2 EIF4G1 EIF4G2 EIF6 ELL2 ELOB ELOVL1 ELP5 EMC10 EMC7 EMC9 ENO1 ENO2 ENPP2 ENSA ENTPD6 EP300 EPAS1 EPB41L4B EPCAM EPN1 EPS15L1 EPSTI1 ERAP1 ERO1A ESD ESF1 ESRP2 ETFB ETV6 EVA1B EWSR1 EXOC2 EXOC3 EXOC6 EXOSC10 EXT1 FAAP20 FADS2 FAF1 FAM162A FAM20B FAM219B FAM241B FAM53C FAR1 FARP1 FASN FASTKD2 FBL FBRS FBRSL1 FBXO2 FBXW11 FBXW2 FBXW5 FDFT1 FDPS FEV FKBP1B FKBP8 FLNB FLYWCH2 FMR1 FNIP1 FNIP2 FNTA FOS FOXA1 FOXP1 FOXP4 FTH1 FTL FXR1 FXYD3 FZR1 G6PC3 GABARAP GABRB3 GAMT GATD1 GCG GCH1 GCHFR GCNT1 GCNT3 GDAP1L1 GDF11 GDI1 GGA2 GHITM GIPC1 GLIS2 GLUL GLYCTK GMDS GNAQ GNB1 GNB2 GNG10 GNG2 GNG4 GNL1 GNL3 GNL3L GOLM2 GOPC GPAA1 GPAT4 GPATCH2L GPBP1 GPBP1L1 GPC1 GPC3 GPC4 GPI GPKOW GPR107 GPRASP1 GPRIN1 GPS1 GPS2 GPX3 GPX4 GRAMD1A GRAMD4 GRHPR GRINA GRIPAP1 GRN GSTM3 GSTP1 GTF2F1 GTF2I GTPBP1 GTPBP2 GUK1 GYG2 H1-0 H1-2 H2AJ H2BC21 H3-3A HADHA HAGH HAGHL HAX1 HCN2 HDAC1 HDAC5 HDDC2 HDLBP HELZ2 HERC5 HERC6 HES1 HES4 HES6 HEXB HEXD HEXIM1 HIGD2A HINT1 HIPK2 HIPK3 HIRA HMG20A HMGCR HMGN1 HNF1A HNF4A HNRNPA2B1 HNRNPA3 HNRNPD HNRNPDL HNRNPK HNRNPL HNRNPUL1 HOOK1 HOOK3 HOPX HPN HS6ST3 HSBP1 HSD17B14 HSF1 HSH2D HSP90AB1 HSP90B1 HSPA1B HSPA5 HSPA8 HSPD1 HSPE1 HTATIP2 HTATSF1 HTRA1 HUWE1 HYI IBTK ID1 ID2 ID4 IDS IFI27 IFI30 IFI35 IFI44 IFI44L IFI6 IFIH1 IFIT1 IFIT3 IFIT5 IGF2R IGFBP2 IGFBP5 ILF2 ILRUN IMPDH2 INA INO80D INSM1 INSR INTS3 INTS6 INTS7 IP6K1 IP6K2 IREB2 IRF2BPL IRF6 IRF9 IRGQ IRX1 ISG15 ISG20 ISL1 ISOC2 ISY1 ISYNA1 ITGA3 ITGAV ITM2B ITM2C ITPKC ITPR3 ITPRID2 IWS1 JARID2 JAZF1 JMJD1C JTB JUNB JUND KANSL1 KANSL3 KCMF1 KCNH2 KCNJ6 KCNMA1 KCNT2 KCTD13 KCTD16 KCTD3 KDM2A KDM3B KDM4A KDM5B KDM5C KDM6A KHDRBS1 KHSRP KIAA0513 KIAA1191 KIDINS220 KIF12 KIF1B KIF5B KIF5C KIFC3 KLF4 KLHDC3 KLHDC8B KLHL15 KLHL2 KLHL36 KMT2C KMT2E KMT5B KPNA4 KRR1 LAMP2 LAMTOR2 LAMTOR4 LAMTOR5 LAP3 LAPTM4A LARP1 LARP4 LASP1 LATS1 LCORL LDOC1 LEMD2 LENG8 LEPROTL1 LETMD1 LGALS3BP LGMN LIMD1 LINGO1 LLGL2 LMAN1 LMAN2 LMBRD1 LMX1A LNPEP LONP2 LPCAT1 LRCH2 LRCH4 LRIG3 LRP11 LRP3 LRPAP1 LRRC41 LRRN2 LSM10 LSM4 LSM7 LSR LUC7L LUC7L2 LY6E LY6H M6PR MAB21L4 MACROD1 MACROH2A2 MAD2L1BP MAGED1 MAGED2 MAL2 MALSU1 MANBA MANEAL MAP1B MAP1LC3A MAP2 MAP2K7 MAP3K15 MAP3K4 MAP6 MAP9 MAPK14 MAPK1IP1L MAPK3 MAPK8IP1 MAPK8IP2 MARCHF7 MARCHF9 MARCKSL1 MAT2A MAVS MAX MBD2 MCFD2 MCL1 MCRIP1 MDH2 MDK MDM4 MED1 MED17 MED8 MEGF8 MEIS1 METRN METTL26 METTL9 MFAP2 MGAT4B MGST3 MIA3 MICAL3 MICOS10 MIEN1 MIER1 MIF MIPOL1 MKLN1 MLLT6 MLYCD MMP15 MMP24OS MNX1 MOV10 MPC1 MPC2 MPP1 MPPE1 MPRIP MPST MRTFB MSI2 MSMO1 MT-ATP6 MT-CO1 MT-CO2 MT-CO3 MT-CYB MT-ND2 MT-ND3 MT-ND4 MT-ND4L MT-ND5 MTA1 MTCH1 MTCH2 MTCL2 MTCL3 MTDH MTERF4 MTHFR MTLN MTMR1 MTMR3 MTMR9 MTSS2 MVB12B MVD MX1 MYD88 MYDGF MYG1 MYH10 MYH14 MYL6 MYL6B MYO16 MYO18A MYO19 MYO3A MYRF N4BP1 N4BP2L2 NAA38 NAAA NACC1 NAPA NAT14 NAXE NBEA NCALD NCAPH2 NCBP3 NCK2 NCOA4 NCOA6 NCOR1 NCS1 NCSTN NDEL1 NDST1 NDUFA11 NDUFA13 NDUFA2 NDUFA3 NDUFA7 NDUFAB1 NDUFAF3 NDUFAF8 NDUFB10 NDUFB5 NDUFB6 NDUFB7 NDUFB8 NDUFB9 NDUFC2 NDUFS5 NDUFS7 NEBL NECAB2 NECTIN2 NECTIN3 NEDD8 NEFM NEK7 NELFCD NENF NETO1 NEURL1 NF1 NFATC4 NFKBIZ NFX1 NGDN NGRN NHERF1 NHP2 NHSL3 NICOL1 NIPSNAP1 NKTR NKX2-2 NME2 NME3 NME4 NMNAT2 NMT1 NNT NONO NOP53 NOP58 NOVA2 NPC2 NPDC1 NPLOC4 NR1D2 NR3C1 NR4A1 NR4A3 NRAS NRBP1 NREP NRSN2 NRXN1 NSA2 NSD1 NSMF NT5C2 NT5C3A NT5DC2 NUB1 NUFIP2 NUS1 NYAP1 NYNRIN OAS1 OAZ1 OAZ2 OCIAD2 OCLN OGFR OPTN ORAI2 ORMDL1 OS9 OSBP OST4 OXA1L OXCT1 P3H3 P3H4 P4HTM PACSIN2 PAF1 PAFAH1B1 PAFAH1B2 PAM PAPSS2 PARK7 PARP10 PARP12 PARP14 PARP9 PARVB PATJ PATL1 PAX6 PBRM1 PBX2 PBXIP1 PCBD1 PCBP4 PCDH10 PCGF2 PCGF3 PCGF5 PCM1 PCNX1 PCSK1 PCSK1N PCSK2 PCYOX1 PDGFA PDIA3 PDIA5 PDIA6 PDLIM4 PDXK PEG10 PELI3 PEPD PERP PFDN5 PFDN6 PFKP PFN2 PGCKA1 PGD PGF PGLS PHACTR4 PHF1 PHF12 PHF23 PHKB PHLDB3 PHPT1 PI4KB PIGP PILRB PIN1 PINK1 PITPNM1 PITPNM2 PKD2 PKIB PKM PLA1A PLA2G12A PLAGL2 PLCB1 PLCG1 PLEKHA6 PLEKHF2 PLEKHG6 PLIN3 PLP2 PLPP3 PLPPR2 PLS3 PLSCR1 PLXNA1 PLXNA2 PLXNB2 PLXND1 PMAIP1 PML PMVK PNMA1 PNPLA2 PNPLA7 PNPT1 PNRC1 PNRC2 POGK POLD2 POLR1D POLR2A POLR2G POLR2I POLR2L POM121 PPIB PPM1B PPM1K PPP1R15B PPP2R5B PPP4R3A PPT1 PRAF2 PRAG1 PRDX2 PRDX4 PRDX5 PRKAA1 PRKACA PRKAR1A PRKAR2A PRKCG PRKD2 PRMT1 PROX1 PRPF3 PRPF38A PRPF40A PRR12 PRRC2A PRRC2C PRRG2 PRXL2A PSAP PSD PSEN1 PSMA3 PSMB4 PSMB5 PSMB8 PSMD8 PSME1 PSPC1 PTBP3 PTK2B PTOV1 PTPRK PTPRN PTPRN2 PTPRS PVR PXDN PXN PYGO2 QARS1 QDPR QPRT QRICH1 R3HDM4 RAB11B RAB11FIP1 RAB13 RAB18 RAB1B RAB25 RAB26 RAB3B RAB3C RAB3GAP1 RAB4A RAB5A RAB5B RAB8A RABAC1 RABEP1 RABGAP1L RABGGTB RABL6 RAC3 RACK1 RAD21 RAD23A RALGPS1 RANBP3 RANGRF RAP1GAP RAP2C RAVER1 RBBP6 RBCK1 RBM10 RBM15B RBM17 RBM25 RBM3 RBM33 RBM6 RBP1 RCAN2 RCN1 REC8 REEP3 REEP5 RERE RETREG1 REXO2 RFX3 RFX5 RGL2 RGS2 RGS4 RHOA RHOB RHOC RIC3 RIGI RIMBP2 RIMKLB RIMS2 RIPK1 RLIM RNASE4 RNASEH2C RNASEK RNF11 RNF169 RNF19B RNF208 RNF213 RNF31 RNF4 RNF40 RNH1 RNPS1 ROMO1 RPRD1A RSAD2 RTF1 RTL5 RTL8B RTL8C RTN2 RTN3 RUNDC3A RUSF1 S100A10 S100A11 S100A13 S100A6 S100PBP SACK1F SAMD5 SAMD9 SAMHD1 SAP18 SAP30BP SAP30L SARM1 SAT2 SCAMP2 SCAND1 SCARB2 SCG5 SCGN SCLT1 SCP2 SCRN2 SDHAF4 SDK2 SDR39U1 SEC11A SEC14L1 SEC23IP SEC24C SEC24D SELENOH SELENOK SELENON SELENOW SEM1 SEMA5A SENP2 SENP6 SEPHS2 SEPTIN9 SERF2 SERINC2 SERPINF2 SERPINI1 SERTM2 SESTD1 SEZ6 SEZ6L SEZ6L2 SF3A2 SF3B3 SFXN1 SFXN5 SGCE SGPL1 SGSM2 SH3BGRL3 SH3YL1 SHFL SHISA5 SHOC2 SIL1 SIN3A SIPA1L1 SIRT2 SKI SLC12A7 SLC16A2 SLC18A1 SLC22A17 SLC25A1 SLC25A11 SLC25A23 SLC25A25 SLC25A28 SLC25A3 SLC25A36 SLC25A39 SLC25A5 SLC25A6 SLC26A11 SLC29A4 SLC30A8 SLC35B1 SLC35F6 SLC38A7 SLC39A7 SLC43A1 SLC43A3 SLC49A4 SLC6A6 SLC7A1 SLC7A2 SLC9B2 SLC9D1 SLCO3A1 SLITRK1 SMAD2 SMAD3 SMAD5 SMARCA5 SMARCD1 SMARCE1 SMCHD1 SMDT1 SMG5 SMIM15 SMIM32 SMTN SND1 SNF8 SNRPD2 SNU13 SNX1 SNX13 SNX14 SNX17 SNX19 SNX6 SOCS6 SOD2 SOS2 SOX4 SP100 SP110 SP2 SP3 SPATC1L SPATS2L SPECC1L SPEN SPG11 SPG7 SPTAN1 SPTY2D1 SQSTM1 SRCAP SRF SRP54 SRP9 SRRM1 SRSF12 SRSF3 SRSF9 SSR4 SST SSTR2 ST6GALNAC6 STAG1 STARD10 STARD3NL STAT1 STAT2 STAT5B STC1 STMN2 STMP1 STRAP STUB1 STX17 STX1A STXBP2 SUCO SULF2 SUMO2 SUMO3 SUN2 SUPT16H SUPT6H SYMPK SYNRG SYT13 SYT4 SYT7 SYTL1 SZRD1 TADA3 TAF10 TAGLN3 TAP1 TAP2 TAPBP TATDN2 TBC1D15 TBC1D16 TBCB TBCC TBL1X TCERG1 TCN2 TDRD7 TENM4 TENT5A TERF2IP TEX2 THAP6 THUMPD1 TIA1 TIMCC TIMM10 TIMM13 TIMM17B TIMP1 TIMP2 TJP1 TLE5 TLK1 TLN1 TM4SF4 TM9SF2 TM9SF4 TMBIM1 TMCO1 TMED1 TMED3 TMED4 TMED8 TMEM141 TMEM147 TMEM181 TMEM183A TMEM184B TMEM190 TMEM205 TMEM208 TMEM248 TMEM256 TMEM259 TMEM50A TMEM59 TMEM62 TMSB10 TMSB4X TMX4 TNFSF10 TNKS TOB1 TOM1L1 TOMM20 TOMM22 TOMM7 TPH1 TPRG1L TPST2 TRA2A TRAF7 TRAP1 TRAPPC5 TRAPPC6A TRAPPC9 TRIM14 TRIM2 TRIM21 TRIM24 TRIM25 TRIM26 TRIM5 TRIM56 TRIP12 TRIR TSHZ2 TSPAN1 TSPAN13 TSPAN3 TSPAN7 TSPYL4 TSTD1 TTC17 TTC3 TTLL5 TUBA4A TUBB2B TUFM TUSC3 TUT4 TXLNA TXNDC11 TXNDC15 TXNDC5 TXNIP TXNL4A TXNRD1 UAP1 UBA1 UBA3 UBA52 UBA6 UBA7 UBE2H UBE2L6 UBE2Q2 UBE2V1 UBE3A UBE4B UBL3 UBR2 UBXN2A UBXN2B UCK1 UCP2 UFC1 UGGT2 UNC13A UNC13B UNC93B1 UNK UQCC1 UQCC2 UQCR10 UQCR11 UQCRB UQCRC1 UQCRC2 USF2 USP14 USP15 USP18 USP25 USP33 UXT VARS1 VAT1 VCL VCPIP1 VEGFA VEGFB VIL1 VIM VKORC1 VMA22 VMP1 VPS13B VPS26B VPS28 VPS37A VPS39 VPS4A VSTM2L VTN VWA1 VWA5B2 WASHC4 WDFY1 WDR13 WDR33 WDR83OS WEE1 WFDC2 WHAMM WIPF2 WLS WNK1 WNT4 WSB1 WSB2 XAB2 XIAP XKR7 XPNPEP1 XRN1 YBX1 YEATS2 YIF1A YIPF3 YJU2 YKT6 YTHDC1 YTHDF2 YWHAE YWHAQ YY1AP1 ZBTB10 ZBTB4 ZC3H15 ZC3H3 ZC3HAV1 ZCCHC2 ZDHHC2 ZDHHC20 ZFAND1 ZFAND3 ZFP36 ZFP36L2 ZFP91 ZFYVE9 ZMAT3 ZMIZ2 ZMYND11 ZNF121 ZNF146 ZNF224 ZNF263 ZNF264 ZNF3 ZNF33A ZNF362 ZNF410 ZNF467 ZNF512 ZNF512B ZNF544 ZNF580 ZNF608 ZNF609 ZNF638 ZNF644 ZNF655 ZNF687 ZNF706 ZNF75A ZNF83 ZNFX1 ZNHIT1 ZNRF2 ZRANB1 ZRANB2 ZSCAN18 ZSCAN26 ZSWIM7 ZSWIM9
Column: media-13.xlsx-Sheet1-MDA5_E627_-_Ctrl_vs_IFNa_48_h

Genes (1082): A1CF AASDHPPT ABCD3 ABHD14A ACADVL ACAP3 ACAT1 ACBD3 ACLY ACOT13 ACSL4 ACTB ACTR10 ACTR2 ADA2 ADAM10 ADAM9 ADAR ADCY2 ADD1 ADGRG1 ADGRG4 ADGRL1 ADI1 AEBP2 AFTPH AGPAT1 AGPAT5 AHR AIFM1 AIMP1 AKAP8 AKIRIN1 AKT3 ALDH1A1 ALDH3A2 ALDH9A1 AMFR AMPD2 ANAPC16 ANKRD11 ANXA5 ANXA6 AP1S1 AP2A2 AP2B1 AP2M1 AP5M1 APLP1 APOE APPL1 ARCN1 ARF4 ARF6 ARGLU1 ARHGAP12 ARHGAP18 ARHGAP24 ARHGAP35 ARHGAP5 ARHGEF10L ARHGEF28 ARHGEF7 ARL2 ARL6IP1 ARL6IP4 ARL6IP5 ARNT2 ARPC1A ARPC5L ARRDC3 ARRDC4 ASAH1 ASS1 ATF2 ATF6 ATG12 ATG3 ATIC ATL2 ATOX1 ATP1A1 ATP5IF1 ATP5MC2 ATP5MK ATP5PB ATP5PD ATP6AP2 ATP6V0B ATP6V0E1 ATP6V1A ATP6V1B2 ATP6V1D ATP6V1F ATP8B2 ATP9A ATPAF1 ATRAID ATRNL1 ATXN2L B2M B4GALT5 BASP1 BAZ2A BCAM BCAP31 BCAR1 BCCIP BCL2L1 BEX1 BEX3 BEX4 BICRAL BIN1 BMPR1A BOD1 BPNT1 BPNT2 BRD4 BRK1 BRWD3 BSG BTBD1 BTBD2 BTBD3 BTF3L4 BTG2 BTG3 BUB3 C12orf75 C18orf32 C19orf53 C1orf122 C1orf210 CACNA1H CACNA2D1 CADPS CALCOCO2 CALM1 CALM2 CAMK1D CAMK2N1 CAMSAP3 CAMTA1 CANX CAPN1 CAPNS1 CARHSP1 CARS2 CASC3 CASD1 CASK CBFA2T2 CBLN1 CBX4 CBX6 CCDC8 CCDC85B CCNB1IP1 CCNG1 CCNL1 CCNL2 CCNY CCT3 CCT6A CCT8 CD151 CD164 CD200 CD24 CD276 CD46 CD59 CD63 CD81 CD99 CDC42SE2 CDC50A CDH1 CDH2 CEBPZOS CELF2 CENPB CEP170 CERCAM CERKL CERS2 CETN2 CFAP298 CHCHD7 CHD4 CHGB CHLSN CHM CHMP2B CHMP4B CHMP5 CHORDC1 CHPF CHURC1 CIAO2A CIC CISD1 CKAP4 CLDN7 CLK1 CLMP CLOCK CLPTM1L CLSTN3 CMTM6 CNBP CNIH2 CNOT6L CNPY3 COL4A6 COL5A2 COL6A1 COMMD6 COMMD7 COPA COPS2 COPS5 COPS6 COX4I1 COX6C COX7A2L COXFA4L3 CPD CPEB4 CPSF2 CRIPT CRKL CSDE1 CSNK1D CST3 CSTF2T CTBP2 CTDSPL CTNNA1 CUL4B CYB5R3 CYB5R4 CYRIB DACH2 DBNDD2 DCTN1 DCTN6 DDAH1 DDIT3 DDR1 DDT DDX3X DDX49 DEAF1 DENND2A DENND4C DGUOK DHRS7 DHX9 DMAC1 DMAC2 DMTN DNAJA1 DNAJB1 DNAJB9 DNAJC12 DNAJC5 DNALI1 DNM2 DNMT3A DOCK6 DPH3 DRAM2 DRAP1 DSG2 DSP DUSP1 DUSP10 DUSP3 DVL1 DYNC1H1 DYNLT1 DYRK2 ECH1 ECI2 EEF1A2 EEF2 EEIG1 EGFL7 EGR1 EHMT1 EIF1 EIF1B EIF2AK1 EIF2S3 EIF3H EIF3J EIF3L EIF4A1 EIF4A2 EIF4B EIF4E EIF4E2 EIF4G2 EIF6 ELF3 ELFN2 EMC10 EMC3 EMC4 EMC7 EMD ENO2 ENOPH1 ENPP1 ENPP4 ENSA ENY2 EPCAM EPM2AIP1 EPN1 EPS8L2 ERI3 ERLEC1 ERP29 ESD ETFA ETNK1 ETV1 EVA1B EVL EXOSC4 F10 FAM162A FAM177A1 FAM199X FAM204A FAM20B FAM222A FAM241B FASN FASTK FBLN7 FBRS FBRSL1 FBXL17 FBXO22 FBXW11 FBXW4 FDFT1 FGD4 FH FKBP1B FNDC3A FOS FOXA1 FOXA2 FOXP4 FSD1L FXR1 FXR2 FZR1 GABARAP GALNT1 GCA GCG GCLM GET1 GFPT1 GGNBP2 GHITM GMFB GNAI1 GNAI2 GNAO1 GNAZ GNB1 GNG10 GNS GOLGA3 GOLM2 GOLPH3 GOSR1 GPAT4 GPC3 GPR180 GRAMD2B GRIA3 GRIPAP1 GRK2 GRN GSE1 GSK3B GSTM3 GSTO1 GTF2A2 GTF2E2 GTF2H1 H1-0 H1-10 H2AJ H2AZ1 HACD3 HADHA HADHB HAPSTR1 HBP1 HCFC1R1 HDAC2 HDAC6 HDGFL3 HECTD1 HERPUD1 HID1 HIF1AN HIGD2A HINT1 HINT3 HIPK2 HIPK3 HNF1A HNF4A HNRNPA2B1 HNRNPD HNRNPH2 HNRNPK HNRNPLL HNRNPM HNRNPU HOOK1 HP1BP3 HS2ST1 HSBP1 HSD17B4 HSDL2 HSP90AA1 HSP90B1 HSPA1B HSPA5 HSPA8 HSPA9 HSPD1 HSPH1 HUS1 HYAL2 IARS2 ICMT ID1 ID4 IDH1 IDI1 IER2 IFNAR1 IFT57 IGFBP2 IL13RA1 IL6ST ILF2 ILF3 INS INSIG1 INSM1 INTS6 IRAK1 IRF2BPL IRF6 IRS2 IRX1 IRX2 ISCU ITFG1 ITM2C ITPRID2 JTB JUN JUNB JUND KAT6A KCNH6 KCNJ3 KDELR2 KDM1A KIF12 KIF1A KLF6 KLHDC2 KLHL2 KLHL21 KPNA4 KRCC1 KRR1 KRT18 KRTCAP2 KTN1 LAMA5 LAMP2 LAMTOR3 LAMTOR4 LAPTM4A LAPTM4B LASP1 LCORL LDHB LENG8 LEPROTL1 LGALS3BP LIN7C LINGO1 LIPA LMAN1 LMBR1 LMBRD1 LMX1A LRP11 LRP3 LRPAP1 LRRFIP1 LSM8 LTAP1 LTBP3 LUC7L LUC7L3 LY6H LYSET LYSMD2 LZIC LZTS3 MAB21L4 MAFB MAGEF1 MAL2 MAN1A1 MAN2A1 MAN2A2 MANBA MANSC1 MAP2K1 MAP2K2 MAP2K4 MAP3K13 MAP3K4 MAP4K4 MAP7 MAP7D1 MAP9 MAPK1 MAPK13 MAPK3 MARCHF6 MARCHF8 MARCKS MAX MCF2L MCFD2 ME2 MED12 MED24 MEF2A MEGF9 MEIS1 MEST METAP2 METTL23 METTL5 METTL9 MFAP4 MFF MGAT4A MGAT4B MGST2 MGST3 MIB1 MICAL1 MICOS10 MIDN MIMS2 MLLT3 MLLT6 MLXIPL MMGT1 MMP24OS MOB1B MOB4 MOCS2 MOGS MORF4L2 MOSPD2 MPC2 MROH1 MRTFB MSANTD4 MSH6 MSL2 MT-ATP6 MT-CO1 MT-CO3 MT-CYB MT-ND1 MT-ND2 MT-ND3 MT-ND4 MT-ND4L MT-ND5 MTA3 MTCH1 MTMR2 MTSS2 MTX2 MYH14 MYO18A NACC1 NADK NARS1 NCAM1 NCK1 NCKAP1 NCOA4 NCOR2 NCSTN NDFIP1 NDRG3 NDUFA1 NDUFA5 NDUFA8 NDUFAB1 NDUFB1 NDUFB10 NDUFB11 NDUFB2 NDUFB3 NDUFB4 NDUFB6 NDUFB9 NDUFS5 NECAB2 NECTIN1 NECTIN2 NEK7 NFATC3 NFE2L2 NFU1 NHERF1 NHP2 NHSL3 NIBAN2 NICOL1 NIPSNAP3A NMD3 NME2 NME3 NME4 NNT NONO NOP53 NPC2 NPHS1 NR3C1 NR4A1 NR4A3 NRAS NRDC NRIP1 NRSN2 NSA2 NSF NT5C3A NUCB1 NUDC NUFIP2 NUTF2 OAZ1 OBSL1 OCIAD1 OCLN OPA1 ORMDL1 OTUB1 P4HB PAFAH1B2 PAK1 PAK2 PALM2AKAP2 PAPSS1 PARM1 PATZ1 PCBD1 PCED1A PCGF2 PCGF5 PCNX1 PCSK1N PCYT1A PDCD10 PDCD4 PDHB PDIA3 PDLIM4 PDXDC1 PDXK PEBP1 PEMT PEX2 PFDN5 PFDN6 PFN2 PGAP6 PGRMC2 PHLDB3 PICALM PIGP PIKFYVE PITHD1 PJA2 PKD2 PKN1 PLA2G12A PLCB4 PLD3 PLEKHA1 PLEKHB2 PLPPR2 PLS3 PLXNA2 PLXNB2 PLXNC1 PNISR PNN PODXL2 POLR2A POLR2G POLR2K PON2 PPDPF PPIB PPL PPP1CB PPP1R1A PPP2R2A PPP2R3B PPP3R1 PPP6C PPP6R1 PRDX3 PRDX6 PREPL PRKAB2 PRKAR1A PRKAR2A PRKCSH PROC PRRC2A PSMB1 PSMB4 PSMB5 PSMC2 PSMC3 PSMD10 PSMD13 PSME1 PSME4 PSMF1 PSMG2 PTEN PTGFRN PTMS PTPRN2 PTPRS PUM2 PYURF QPCT RAB10 RAB11A RAB15 RAB1A RAB25 RAB27A RAB2A RAB3B RABGGTB RAC1 RALGAPA1 RANBP3 RAP1A RASSF6 RBFOX2 RBM10 RBM39 RBM47 RBM6 RBMX RBX1 RCN1 RCOR3 REEP2 REEP5 RFK RGL2 RHBDD2 RHEB RHOB RHOT1 RLIM RMC1 RMND5A RNF11 RNF114 RNF128 RNF13 RNF14 RNF187 RNF19B RNF208 RNF7 RNPS1 RPRD1A RRBP1 RSPRY1 RTN3 RTRAF RWDD1 RXRA S100A16 S100A6 SACM1L SAP18 SAR1B SC5D SCAF1 SCAMP4 SCARB2 SCCPDH SCD SCOC SCP2 SDF4 SDHB SEC61B SEC62 SELENOF SENP2 SERF2 SERINC1 SERPINF2 SERTM2 SESTD1 SF3B3 SF3B5 SFT2D2 SGPL1 SH3BGRL SH3BGRL2 SH3GLB1 SH3GLB2 SH3YL1 SHC2 SIM1 SKIC3 SKIC8 SLAIN1 SLC16A2 SLC17A5 SLC18A1 SLC25A1 SLC25A46 SLC25A5 SLC26A11 SLC29A1 SLC2A13 SLC30A9 SLC35F5 SLC38A7 SLC39A11 SLC39A14 SLC39A6 SLC39A9 SLC49A4 SLC6A4 SLC8A1 SLU7 SMAD4 SMAP1 SMAP2 SMARCB1 SMIM10L1 SMIM30 SMIM32 SNRNP40 SNRPB2 SNX12 SNX2 SNX3 SNX4 SOAT1 SORT1 SP2 SPATA20 SPCS1 SPECC1L SPG21 SPG7 SPHK2 SPINT1 SPIRE1 SPIRE2 SPPL2B SPTAN1 SQSTM1 SRCAP SRI SRP72 SRP9 SRPRB SRSF5 SSBP3 SSBP4 SSR3 SST STARD3NL STAT5B STK25 STMP1 STOML2 STX7 STXBP1 SUB1 SUCLG1 SVIP SYAP1 SYMPK SYT7 TAB2 TAF10 TAF13 TAF1D TANK TATDN2 TAX1BP1 TBC1D13 TBC1D9B TBL1XR1 TCEAL1 TCEAL2 TCEAL8 TCEAL9 TCF25 TCP1 TCTN1 TDP2 TGFBR1 THOC7 TIAL1 TIMCC TIMM8B TLCD4 TM9SF2 TM9SF3 TMED1 TMED4 TMED7 TMEM125 TMEM126B TMEM129 TMEM144 TMEM14C TMEM167B TMEM183A TMEM205 TMEM230 TMEM238 TMEM256 TMEM38B TMEM59 TMEM68 TMEM9B TMSB15B TNPO3 TOB1 TOM1L1 TOMM20 TOMM22 TOMM5 TP53INP2 TPD52 TPD52L2 TPH1 TPM1 TPRG1L TRAF4 TRAM1 TRAPPC5 TSC22D1 TSNAX TSPAN3 TSPAN7 TSSC4 TTC3 TUBA1B TUBA1C TUBA4A TUBB2B TUBGCP6 TUSC3 TXNDC17 UBA2 UBA3 UBA52 UBB UBE2D3 UBE2E1 UBE2G1 UBE2L3 UBE2Q2 UBE2R2 UBE2V1 UBE2Z UBL3 UFC1 UGCG UGDH ULK1 UNC119B UNC13A UQCRB UQCRC1 UQCRC2 UQCRFS1 UROD UROS USF2 USP22 USP48 USP8 VAC14 VAMP2 VAPA VARS1 VBP1 VEGFA VGF VIM VLDLR VPS54 VTA1 VWA5B2 WASL WBP1 WDR82 WDR83OS WNT4 WSB1 XBP1 XIAP YBX1 YIF1B YIPF6 YME1L1 YPEL2 YTHDF3 ZBED11 ZBTB7A ZC3HAV1 ZDHHC14 ZFAND5 ZFHX3 ZFP36 ZHX1 ZKSCAN1 ZMAT2 ZMAT3 ZMYM5 ZMYND11 ZNF512B ZNF516 ZNF608 ZNF618 ZNF638 ZNF644 ZNF655 ZNF664 ZNF830 ZSWIM7
Column: media-13.xlsx-Sheet1-MDA5_E627_-_Ctrl_vs_poly_I_C_48_h

Paper: PMC12776413 (part 13 of 14)
